Gene lists read by software from the paper's tables and supplementary files (Rummagene). Names were converted to human gene symbols, whatever the organism studied; row order is not kept.

Genes (5): CYP2R1 GC VDR DHCR7 LCT
Column: ijms-24-14866.nxml--Gene
Caption: and was higher than that of the European population, as shown in Figure 1. **Table 2**  Single-nucleotide polymorphisms (SNPs) associated with lactose intolerance, vitamin D deficiency, and the vitamin D receptor in Chilean IBD patients. LCT = gene that encodes for the lactase enzyme; GC = gene that encodes the human-group-specific component, which is the major vitamin-D-binding protein (VDBP) in plasma; DHCR7 = gene that produces the 7-dehydrocholesterol reductase enzyme, which catalyzes the production of cholesterol from 7-dehydrocholesterol using NADPH. The CYP2R1 gene has been linked by several studies to vitamin D serum concentrationsLCTGCDHCR7CYP2R1VDR

Paper: PMC10573577
